Paper: PMC9392466
Gene lists read by software from the paper's tables and supplementary files (Rummagene). Names were converted to human gene symbols, whatever the organism studied; row order is not kept.

Column: v1.xml-Extended_Data_Table1-Ensembl_ID
Genes (103): MRM2, PCGF3, TSNARE1, ASPHD1, ADGRV1, INO80E, BCL2L12, CLCN3, TXNRD1, CUL9, PCCB, IL1RAPL1, IRF3, NAB2, ZNF804A, SGCD, NLGN4X, IMMP2L, KLF6, ATP2A2, GRAMD1B, ENOX1, SP4, CSMD1, DPYD, SETD6, EMB, NXPH1, EMX1, CYP7B1, AKT3, DNAJA3, BNIP3L, MAD1L1, DCLK3, PTPRD, PCDHA8, NEGR1, C12orf43, NDFIP2, GRM1, PLCH2, LSM1, NEBL, SLC9B1, SNAP91, THAP8, PSMA4, ACE, TRPC4, FAM114A2, CREB3L4, RNASEH2C, SLC39A8, MOB4, CRHR1, FAM216A, DDHD2, BCL11B, KANSL1, WSCD2, GABBR2, CACNA1C, FURIN, MAPT, MAPK3, MAN2A1, HYI, DARS2, MSI2, EYS, SF3B1, GALNT17, CALN1, ZNF835, TMTC1, ACTR1B, OPCML, SACK1D, CNTN4, KIAA1549, LRRC4B, CISD2, PJA1, THOC7, ATG13, NRIP1, R3HDM2, GRIN2A, ZNF823, SLC4A10, DLGAP2, GPM6A, PDE4B, WDR76, MLXIP, PDIA3, RERE, EPN2, DCC, PCDHA2, PCNX3, GATAD2A

Column: v1.xml-Extended_Data_Table1-Symbol_ID
Genes (105): EYS, INO80E, SGCD, THAP8, GALNT17, KIAA1549, BCL2L12, R3HDM2, ATP2A2, HYI, DLGAP2, DARS2, RERE, MYO19, CSMD1, CACNA1C, MOB4, MSI2, KLF6, NEBL, ZNF804A, PCDHA2, IMMP2L, SNAP91, NEGR1, MLXIP, THOC7, NRIP1, ZNF823, AKT3, LSM1, GABBR2, SLC4A10, ATG13, GATAD2A, ZNF835, C12orf43, MRM2, LRRC4B, SLC39A8, CRHR1, IRF3, SP4, SLC9B1, PDE4B, BNIP3L, PTPRD, MAN2A1, SETD6, SF3B1, ACE, GPM6A, RNASEH2C, OPCML, PSMA4, TXNRD1, ACTR1B, WDR76, PCDHA8, MAPK3, EMB, ADGRV1, CLCN3, PLCH2, CALN1, CISD2, PCGF3, PJA1, NXPH1, NLGN4X, DNAJA3, PDIA3, NAB2, SACK1D, DPYD, WSCD2, BCL11B, DCC, DCLK3, PCCB, GRM1, PAK6, FURIN, TMTC1, TRPC4, CYP7B1, FAM114A2, GRAMD1B, EPN2, ENOX1, MAPT, DDHD2, NDFIP2, EMX1, CNTN4, FAM216A, CREB3L4, MAD1L1, TSNARE1, PCNX3, GRIN2A, IL1RAPL1, ASPHD1, KANSL1, CUL9
